Source: Rummagene, which extracts columns of genes from supplementary tables. Genes are given as human symbols even where the study used another organism, and not in the table's order.

Genes (12): ALDOA, ALDOB, ALDOC, ENO1, ENO2, ENO3, GAPDH, LDHA, LDHB, PGK1, PKM, TPI1
Column: v1.xml-Table_3-Protein

Paper: PMC4066614
